Paper: PMC6364032
Source: Rummagene, which extracts columns of genes from supplementary tables. Genes are given as human symbols even where the study used another organism, and not in the table's order.

Column: dbbeec045a63c4a08ad0f3349d26d3d6_JVI.01885-18-sd001.xlsx-All_Overlap-Unnamed_2
Caption: Supplemental file 1
Genes (142): DTX3L, TDRD7, HERC6, LMO2, CASP7, IFITM1, CYP2J2, ETV7, ISG20, BTC, ISG15, MLKL, APOL2, TAP1, TRIM21, TLE4, TRIM14, ADAR, PARP9, PSMB9, TLR3, MYD88, ATP10D, IFIT2, NT5C3A, SP100, SLC15A3, TAP2, OASL, IFIT5, SAMD9, GBP1, NUB1, DDX60L, TLK2, APOL1, GIMAP2, SLFN5, TRIM25, TRIM5, DLL1, HDX, PRKD2, PARP8, PLEKHA4, TRIM56, EIF2AK2, C4orf33, LGALS8, IFIT3, PCGF5, IFIH1, MX2, TMEM140, TRANK1, SAMHD1, SP110, CD274, CA13, PPM1K, GBP3, CNP, BATF2, SAMD9L, UBE2L6, CASP1, BCL2L14, NEXN, OAS1, PSMB8, IFI44L, SLFN12, RTP4, IFI6, RIGI, IL15, DHX58, HELZ2, IRF9, PIK3AP1, PNPT1, ZNFX1, WARS1, BAK1, CMPK2, PHF11, TNFSF10, IFIT1, IL1RN, TRIM38, PARP12, JAK2, EPSTI1, OAS3, TENT5A, RSAD2, SLC25A28, PARP14, SP140L, STAT2, XAF1, ZC3HAV1, IFI44, IL7, STAT1, PLSCR1, FMR1, N4BP1, RNF213, CLEC2B, PML, NLRC5, CXCL10, APOL6, XRN1, HAPLN3, RASGRP3, STX17, USP18, MX1, HERC5, STYK1, OAS2, ZFYVE26, IFI16, TNFSF13B, IRF1, ZCCHC2, NCOA7, IFI35, B3GALNT1, SHFL, LAP3, IRF7, TRIM22, LAMP3, PARP10, GBP2, RICTOR, PGAP1, DDX60, IFI27

Column: 4861e687947d7dd010482926cdff0def_JVI.01885-18-sd002.xlsx-Contorl_IFN_vs_Control-Unnamed_2
Caption: Supplemental file 2
Genes (439): CHMP5, QKI, PODXL, RNF213, FYTTD1, GMPR, NMI, SH3KBP1, STEAP4, IFI16, ARK2N, IMPA1, MT1M, DCP1A, ADAMTS3, ISG20, BTN3A1, GPR180, GBP4, HLA-DPA1, FCHSD2, ZBTB20, PLEKHA7, SLC1A3, MR1, BAZ1A, IFIT3, CD47, TC2N, WARS1, CASP1, ATXN7, TRIM15, ZC3HAV1, IFIT5, PSME2, TNFSF10, LGALS8, TRAFD1, OASL, LIPT1, APOL6, BMPR2, PARP9, IL15RA, STAT2, PGAP1, BTN3A3, LMO2, APOL2, METRNL, ISG15, PSMB10, STAT1, TRANK1, CNP, EHD4, SCO2, IFI27, MIER1, GBP2, ADPRS, DDX60, SMCHD1, KCNS3, CXorf38, SEMA3A, OAS3, CCDC71L, ZNRF2, RTP4, TBX15, TIA1, ZNF618, IL1RN, GRINA, ETV7, VSNL1, TRIM21, IFI44, CNDP2, PML, CDC42SE2, IFI44L, CDKL5, STARD4, GSDMB, NLRC5, IL18R1, LAMP3, LIPA, RP2, MCUB, B3GALNT1, UBE2L6, RSAD2, PLAAT2, RAB8B, RABGAP1L, NAMPT, BLTP3A, N4BP2L2, DCBLD1, SCIN, SIPA1L1, ACTN1, SLC12A7, AKAP7, CMTR1, HEG1, PSMB8, DAB2IP, JAK2, ATP10D, B2M, OAS2, TENT5A, TPK1, IRF9, GNB4, HES4, GSAP, TMEM140, ERAP2, SOX13, ZFYVE26, CHSY3, CD74, HLA-DRA, IFITM2, NXT2, SOD2, TNFSF13B, PARP10, MCTP2, NNMT, CADM1, CYLD, USF1, RIGI, PHF11, EXOC3L4, CCR1, CFB, BIRC3, ACP2, TRIM38, DDX60L, SPTLC2, SNX6, IER2, SEC16B, PCGF5, RICTOR, SH2D1B, MAML2, RRAGC, TMEM92, MMAA, DHX58, MASTL, GLI3, HLA-F, IDO1, EIF2AK2, C17orf67, CMPK2, MSRB1, ETS2, TLR3, TRIM56, IFIT2, NRN1, RBBP6, MLKL, TRIM14, BLZF1, RHBDF2, GPR37, CA13, RBM43, SP110, PTPRK, DCLRE1C, MEF2C, MAP2K6, XRN1, REC8, TCF4, OGFR, PARP8, STYK1, SCLT1, IRF7, USP25, RASGRP3, CASP10, HLA-C, CTSS, MTF2, C6orf62, WDR25, IL18BP, IL22RA1, PIK3AP1, HDX, PARP12, SLC25A28, GATA6, SAMD9L, APOBEC3G, ZNFX1, PLSCR4, APOL1, RPS6KA5, VLDLR, SMARCA5, TBC1D1, IFIT1, LGALS9, GCNT2, NFE2L3, PI4K2B, HAPLN3, CXCL11, LNPEP, AZI2, PHACTR4, SERPINB9, TLK2, XAF1, CALCOCO2, SAMHD1, TMPRSS3, TLE4, FAS, ASPHD2, LGALS3BP, NUB1, C1GALT1C1, RHOC, SIX1, RBM11, LAP3, LYSMD2, SERPINE1, CREM, VAMP5, TRIM31, CDK17, XDH, PLEKHA4, GTPBP1, RRBP1, IFIH1, USP15, ERAP1, GCA, HSH2D, NKX3-1, UNC93B1, IFITM3, KIAA1217, STING1, MX1, LGMN, CLEC7A, BBX, PMP22, TRIM25, CCND3, FZD5, TAPBPL, ADAR, ACKR4, NEK7, ZNF107, RAB27A, CASP4, USP18, SECTM1, RNF19B, CXCL10, USP42, RFX5, CASP8, WHAMM, CUL4B, SHFL, HERC6, IFITM1, PXK, HERC5, SP140L, USP33, PATL1, ASAH2, CD2AP, NAPA, SLC2A12, CASP7, AIDA, FAM111A, BTC, ALPK1, ELOVL7, TMEM62, PPM1K, NEDD1, BTN2A1, BAK1, HLA-B, CXCL9, MX2, HLA-G, TRIM26, WASHC4, CSF1, C4orf33, TLR4, CLEC2B, CEACAM1, UBA6, UBA7, TTC39B, DNAJA1, PSMA2, ARL5B, GIMAP2, STX17, APOL3, CLIC5, MEF2A, TENT5C, TXNL4B, RAB27B, RPS6KC1, LONRF3, ETV6, PNPT1, SAMD9, BCL2L13, STAT3, CPEB3, ZBP1, RIPK1, GBP1, EPHA7, TYMP, HLA-E, TAOK3, INTS12, TAP2, BLOC1S3, IL15, OPTN, CD40, TRIM22, ZCCHC2, COXFA4L3, GTF2E2, CTNNBL1, DDO, MYD88, SOCS1, BST2, MYCBP2, ANKFY1, SHISA5, SERPINB1, ENY2, RAD9A, IFI35, SIDT1, PLSCR1, NCOA7, TNF, SLFN5, SPATS2L, ZBTB33, NEXN, IL7, PRKD2, PARP14, TRIM5, TREX1, PSMB9, TDRD7, NT5C3A, LIFR, CD274, CYP2J2, SP100, JUNB, DNPEP, PABIR3, SETX, KPNA5, SLC15A3, BRIP1, TAP1, RNF24, IFI30, IL1RAP, DAPP1, SERPING1, CBR3, MUC13, FBLN5, IFI6, CEP57L1, HOXB3, RIC1, CTSO, RBM7, N4BP2L1, EPSTI1, HELZ2, DTX3L, SLC44A1, ATG10, GPT2, IRF1, CXCL1, MT2A, BCL2L14, FBXO6, MAP2, MOB3C, SLFN12, DLL1, OAS1, FMR1, HSD17B6, BATF2, N4BP1, ME2, NBN, GBP3

Column: 1235e10ef95753198bb3e13f59dc8c74_JVI.01885-18-sd004.xlsx-Colchicine_IFN_vs_Colchicine-Unnamed_2
Caption: Supplemental file 4
Genes (259): WARS1, ZC3HAV1, PRKD2, TRIM69, NUDCD1, MX2, PLSCR4, ATP10D, FAS, NT5C3A, DCP1A, BATF2, EPHA7, PSME2, PML, PCGF5, IL7, MYD88, IFITM2, FCRL4, TNFSF10, TAP2, PARP12, TRIM26, EPSTI1, XRN1, LY6E, IFIT2, IRF9, TBX15, OAS2, CD164, EIF2AK2, PSMB9, LGALS8, CNP, ERAP1, PLSCR1, BCL2L13, ETS2, SAMD9, SLFN5, LNPEP, TRIM5, AZI2, FRMD5, FMR1, HERC5, LAP3, RNF213, BTC, TLK2, TRANK1, DTX3L, APOL2, IFIT3, STAT1, IL15, PLEKHA7, PLSCR2, GNB4, DCLRE1C, PIK3AP1, IFI16, PRDM1, IL1RN, CMPK2, TRIM21, OAS1, OASL, BAZ1A, UNC93B1, FZD5, BTN3A2, SLC30A4, CXCL10, TLR3, ARHGEF40, APOL6, HLA-B, NECTIN3, QKI, RFX5, KLHDC7B, TRIM38, TNFSF13B, RBM43, ZCCHC2, SP140L, IFI44, IFITM1, LRIG3, BTN3A1, IRF2, ANKFY1, ZNF107, RTP4, HELZ2, ZBP1, LGALS3BP, DHX58, NFE2L3, APOL1, ISG15, SEC16B, NEURL3, BCL2L14, TRIM14, PARP14, TAP1, GANC, IFIT5, PHACTR4, MASTL, UBE2L6, TBC1D1, TRIM56, PGAP1, VAMP5, JAK2, C4orf33, KIAA1217, DDO, CDKL5, ERAP2, DNPEP, WHAMM, MAP2, ADAR, STAT2, RBM11, PARP8, HERC6, BAK1, BAHCC1, TMEM62, SAP130, OAS3, GBP1, CBR3, SLC25A28, BLZF1, SMARCA5, ALPK1, BST2, PABIR3, PIK3R3, HDX, DDX60, RIGI, RNF144A, RGS4, HNF4G, CASP1, HLA-E, HLA-G, IRF7, SLC2A12, LIPA, SP110, MAML2, GBP2, IFI44L, GBP3, TREX1, AKAP7, STYK1, IFI35, HLA-C, LMO2, HLA-F, SEMA3A, EHD4, IFIT1, BRIP1, RICTOR, ARL5B, SLFN12, MX1, WDR25, NLRC5, SP100, MOV10, DDX60L, ZNFX1, MLKL, FYTTD1, TDRD7, ZFYVE26, LYSMD2, IFIH1, B3GALNT1, CPEB3, DAPP1, XAF1, CYP2J2, NMI, USP25, TRIM22, IL15RA, IFITM3, NUB1, IFI30, PLEKHA4, TMEM140, ISG20, PI4K2B, ETV6, SGK1, PLAAT4, CASP4, USP18, ZBTB33, NEDD1, PARP10, CASP8, GIMAP2, IFI6, CAB39, TLE4, HSH2D, SAMD9L, GLI3, SHFL, N4BP1, PNPT1, RSAD2, TRIM25, HAPLN3, STX17, UBA7, ETV7, NBN, NCOA7, NEXN, IFI27, PHF11, TENT5A, CASP7, IRF1, PPM1K, LAMP3, CLEC2B, PLAUR, PSMB10, BTN3A3, DLL1, STAT3, CA13, ADPRS, SAMHD1, STIMATE, RUBCN, PARP9, CMTR1, CD274, SLC15A3, PSMB8, RASGRP3

Column: b519e54e15fe516f41ff945dc40cd085_JVI.01885-18-sd003.xlsx-Paclitaxel_IFN_vs_Paclitaxel-Unnamed_2
Caption: Supplemental file 3
Genes (193): TAP1, CLEC2B, IRF9, NNMT, GRSF1, OAS1, ADM, CYP2J2, TRIM38, SP140L, RNF213, MLKL, IRF7, APOL2, JAK2, ADAR, PATL1, NT5C3A, SAMD9L, PCGF5, TRIM14, UHMK1, MRPS15, N4BP1, CXCL9, BCL2L14, IFI6, ZC3HAV1, TLE4, RTP4, ZNFX1, SLC25A28, TLR3, METTL9, XAF1, TNFSF10, MYD88, NUCKS1, TRANK1, APOL6, TRIM5, GBP4, SLFN12, RASGRP3, ISG20, TMEM140, UBE2L6, DTX3L, SLC15A3, IL1RN, PRKD2, GBP1, MTPN, SAMHD1, NEXN, PPM1K, RICTOR, PGAP1, MYCBP2, IFIT3, RAB2A, TRIM56, RIGI, SMG7, TRIM25, IFI44L, ATP10D, RPAIN, CASP1, TM9SF3, TRIM69, IL7, IFI35, HERC6, APOL3, WSB1, STYK1, TDRD7, BATF2, IFITM1, CLEC7A, ZCCHC2, LGALS8, IFI27, PSMB8, IFI44, PARP9, STX17, ZFAND5, EIF2AK2, TENT5A, SAMD9, NCOA7, VSNL1, NLRC5, ELF1, IL15, HDX, PIK3AP1, STAG2, PARP14, USP18, USP25, SP100, TAP2, SHFL, OASL, CACUL1, ISG15, RBM47, PARP10, PARP12, IFIT2, HELZ2, OAS2, DDX60, IDO1, FAM76B, IFIH1, GBP2, BAK1, SLFN5, CNP, PLAAT4, GCH1, NCKAP1, DAPP1, TRIM22, LAP3, ETV7, PLEKHA4, GIMAP2, STAT2, TRIM31, PNPT1, HERC5, B2M, CMPK2, BTC, AFDN, MX2, HAPLN3, HSP90B1, B3GALNT1, TWF1, XRN1, GBP3, TLK2, DDX60L, RSAD2, STAT3, MX1, WARS1, PSMB9, SOD2, IFIT1, FMR1, PGK1, TRIM21, PHF11, DLL1, LAMP3, CA13, DHX58, ZFYVE26, SFPQ, MCL1, PARP8, CD274, OAS3, TENT5C, STAT1, TMEM70, CXCL11, CASP7, SP110, COX5B, C1GALT1, CXCL10, TNFSF13B, LMO2, DNAJC21, NUB1, APOL1, C4orf33, IRF1, PML, OPTN, IFI16, PLSCR1, IFIT5, IRF2, EPSTI1
